Paper: PMC6829827
Source: Rummagene, which extracts columns of genes from supplementary tables. Genes are given as human symbols even where the study used another organism, and not in the table's order.

Column: 12967_2019_2100_MOESM1_ESM.xlsx-table-Unnamed_0
Caption: the TIS, were calculated as a weighted linear average of the constituent genes [2, **1**]  Additional file 1: Table S1. Statistical correlation of individual gene expression with response and survival in the whole cohort and in the NSCLC cohort
Genes (506): A2M ABCF1 ADAM12 ADAP2 AKT1 ALCAM ALDOA ALOX5AP AMMECR1L ANGPT1 ANGPT2 ANGPTL4 ANXA1 APOE AQP9 AREG ARG1 ARG2 ARID1A ASS1 ATF3 AXL B2M BAMBI BAX BCAT1 BCL2 BCL2L1 BIRC3 BMP2 BMP4 BNIP3 BRD3 BRD4 BRIP1 C1QA C1QB C1R C1S C2 C5AR1 C7 CA9 CBLC CCL13 CCL14 CCL18 CCL19 CCL2 CCL20 CCL21 CCL22 CCL3 CCL4 CCL5 CCL8 CCNB1 CCND1 CCND2 CCND3 CCNO CD14 CD163 CD19 CD247 CD27 CD274 CD276 CD300A CD36 CD38 CD3D CD3E CD4 CD40 CD44 CD47 CD48 CD68 CD69 CD70 CD74 CD79A CD79B CD84 CD8A CDC20 CDH1 CDH11 CDH2 CDH5 CDK2 CDK6 CDKN1A CDKN1C CEACAM6 CEBPB CENPF CEP55 CES3 CHAD CHIT1 CHUK CLEC10A CLEC14A CLEC5A CMKLR1 CNOT4 COG7 COL10A1 COL11A1 COL11A2 COL17A1 COL4A5 COL5A1 COL6A3 COLEC12 COMP COPG1 CPA3 CPT1A CRABP2 CSF2RB CSF3R CTLA4 CTNNB1 CTSB CTSS CX3CL1 CXCL1 CXCL10 CXCL11 CXCL12 CXCL13 CXCL14 CXCL16 CXCL2 CXCL3 CXCL5 CXCL6 CXCL8 CXCL9 CXCR4 CYBB DAB2 DKK1 DLL1 DLL4 DNMT1 DPP4 DTX4 DUSP1 DUSP10 DUSP2 DUSP5 E2F3 E2F5 EDN1 EGR1 EIF2B4 EIF4EBP1 ENO1 ENTPD1 EP300 EPCAM ETS1 EZH2 F13A1 F2RL1 FANCA FAP FBP1 FCGR2A FCGR2B FCGRT FCN1 FEZ1 FGFR1 FLT1 FPR3 FST FSTL3 FYN FZD8 G0S2 G6PD GIMAP4 GIMAP6 GK GLI3 GLS GLUL GNG4 GNLY GORASP2 GOT1 GOT2 GPC4 GZMA GZMB GZMK H2AX HAVCR2 HCK HDAC4 HDAC5 HELLS HES1 HEY1 HGF HIF1A HK1 HK2 HMGA1 HMGB3 ICAM1 ICAM3 ID4 IDO1 IER3 IFI16 IFI27 IFI6 IFIT1 IFIT3 IFITM1 IFITM2 IGF1R IGF2R IHH IKBKB IL10RA IL16 IL1A IL1B IL1R1 IL1RAP IL1RN IL22RA1 IL2RB IL2RG IL32 IL33 IL4I1 IL6 IL6R IL7R INHBA INPP4B IRAK2 IRF1 IRF4 IRF9 IRS2 ISG15 ITGA1 ITGA2 ITGA4 ITGA6 ITGAL ITGAM ITGAV ITGAX ITGB1 ITGB2 ITGB3 ITGB4 ITGB8 ITPK1 JAG1 JAG2 JAK1 JAK2 KAT2B KIT KLF2 KRAS LAG3 LAMA1 LAMB3 LAMC2 LDHA LDHB LFNG LIF LILRB2 LIPA LRP2 LTBP1 LY96 LYZ MAML2 MAP1LC3A MAP3K12 MAP3K5 MAP3K7 MAP3K8 MAPK10 MARCO MCAM MELK MERTK MET MFGE8 MGMT MICB MKI67 MME MMP1 MMP7 MMP9 MMRN2 MPV17L MRC1 MRC2 MS4A1 MS4A4A MSH2 MSH6 MX1 MYC MYD88 NBN NCAM1 NECTIN2 NEFL NFATC2 NFIL3 NFKB2 NFKBIA NFKBIE NGFR NIBAN1 NID2 NKD1 NKG7 NLRP3 NOTCH1 NOTCH2 NOTCH3 NOX4 NRAS NSD3 NT5E NUMBL OAS1 OAS2 OAS3 OAZ1 OGDHL OLFML2B OLR1 PARP4 PCK2 PDE3B PDGFB PDGFRB PDK1 PDZK1IP1 PECAM1 PFKFB3 PFKM PGPEP1 PHGDH PIK3CA PIK3R1 PIK3R2 PIK3R3 PKM PLA1A PLA2G2A PLA2G7 PLAU PLBD1 POLR2A PPARG PPARGC1A PPP3CA PPP4R1 PRF1 PRKAA2 PRKACB PRKAR2B PRKCA PRKCD PROM1 PSMB10 PSMB9 PTCH1 PTEN PTGS2 PTPN11 PTPRC PVR RB1 RBL2 REN RNLS ROCK1 ROCK2 RORC RPL7A RPS6KB1 RRAD RRM2 RUNX3 S100A8 S100A9 SAMSN1 SBNO2 SDHA SELE SELL SEMA4A SERPINA1 SERPINB5 SERPINH1 SFN SFRP1 SFRP4 SFXN1 SGK1 SHC2 SIGLEC1 SIRPA SLC11A1 SLC16A1 SLC1A5 SLC2A1 SLC39A10 SLC3A2 SLC7A5 SMAD5 SMAD9 SMAP1 SMC3 SNAI2 SOX11 SOX2 SPINK5 SPP1 SPRY4 SREBF1 SREBF2 STAT1 STAT2 STC1 STING1 SYK TAP1 TAP2 TAPBP TCF12 TDO2 TFEC TGFA TGFB1 TGFB2 TGFB3 TGFBR1 TGFBR2 THBD THBS1 THY1 TIMP3 TLR1 TLR2 TLR3 TLR4 TMEM14A TNFAIP2 TNFAIP3 TNFAIP8 TNFRSF10B TNFRSF10C TNFRSF11A TNFRSF11B TNFRSF14 TNFRSF1A TNFRSF1B TNFRSF25 TNFSF10 TNFSF12 TNKS TP53 TPI1 TPM1 TPSAB1 TREM1 TYMP TYMS UBB UBE2C UBE2T VCAM1 VCAN VEGFA VEGFB VHL VTCN1 WNT11 WNT2B WNT5A ZAP70 ZEB1 ZEB2
